Paper: PMC13571126
Source: Rummagene, which extracts columns of genes from supplementary tables. Genes are given as human symbols even where the study used another organism, and not in the table's order.

Column: mmc1.xlsx-supplementary_table_1-SYMBOL
Genes (469): AARS1, ABCF2, ACAA1, ACAA2, ACACA, ACADSB, ACBD5, ACO2, ACSL5, ACTR1A, ADAM9, ADAMTS10, ADIPOQ, ADORA1, ADPRS, AKIRIN2, AKR1E2, AKR7A2, AMD1, AMDHD1, ANGEL2, ANKRD1, ANKRD28, AP2A2, ARL5B, ARL6, ATF4, ATP11B, ATP6V1E1, AURKB, BBS5, BCL2L13, BIN1, BIRC2, BLM, BMPR1A, BPGM, BPIFB3, BRICD5, BRMS1L, BTD, BTN1A1, CAPN11, CASKIN1, CASQ2, CBL, CCDC47, CCDC6, CCDC80, CCNA2, CCT2, CD3D, CD3E, CD4, CDC16, CDC40, CDH17, CDH4, CDK2AP1, CDKN3, CDX1, CEBPG, CEBPZ, CFAP20, CFAP36, CHD2, CHD5, CHID1, CHPT1, CHRNA4, CHRNA5, CHTF18, CIB3, CKAP5, CLK1, CLTC, CLU, CNGA3, CNIH1, CNOT1, CNTNAP5, COG1, COL14A1, COL18A1, COL20A1, COL4A2, COL6A2, COL8A2, COPA, COPS7A, COPS9, CPA2, CPA5, CPT1A, CRAT, CSF1R, CSK, CSNK1G1, CSNK2A2, CTSH, CYP1A1, CYP1A2, CYP2D6, DARS1, DAZAP1, DCLK2, DCLRE1C, DCT, DCUN1D1, DDX10, DDX42, DDX47, DGKZ, DNAH7, DNAJB14, DNAJC5, DPP4, DPP8, DSTN, DUS1L, DUSP10, DYNC1LI2, E4F1, EBAG9, ECE1, EDC3, EIF2AK2, EIF4EBP2, EIF4G3, EMC1, EMID1, EPHA1, EREG, ETS1, EWSR1, EXOSC6, EXOSC9, EYA3, FABP5, FAM13A, FAM20B, FAM234B, FANCD2, FAR1, FARP1, FASN, FBF1, FNDC3B, FOXN2, FTCD, FYN, FZR1, GAMT, GATD3, GC, GDPD5, GFAP, GLCE, GNG13, GNPAT, GPATCH3, GPN2, GPR83, GRIA1, GTF2H5, GUSB, HACD3, HAL, HCRTR2, HDAC9, HDX, HERC3, HMGA2, HNRNPH1, HNRNPK, HS2ST1, HSP90B1, HSPA13, HVCN1, HYCC2, IFNGR1, IGFBP7, IKZF5, IL7, INPP5F, IP6K2, IPO9, IRAK4, IREB2, IRF7, ITPK1, ITPR1, JAZF1, KATNB1, KCNS1, KDM5B, KIF18B, KIFC2, KLHL18, KLHL35, KTN1, LAMA1, LAMTOR3, LCP1, LECT2, LETM1, LIG3, LIMK2, LRPAP1, LRRC45, LSG1, LTA4H, LUC7L2, LY75, MAP3K14, MASTL, MBOAT4, MCCC1, MCM6, MCMBP, MED17, MEF2D, MEMO1, METAP2, MFRP, MIMS2, MITF, MKLN1, MME, MMP27, MPDZ, MPHOSPH9, MPZL2, MRE11, MRPL38, MRTO4, MTIF2, MTMR2, MTRFR, MUC6, MVP, MYBPHL, MYH7B, MYL9, MYLIP, MYO1F, MYOM1, MYSM1, NANP, NAT10, NCOA7, NCSTN, NDUFA6, NDUFAF7, NDUFS8, NFASC, NFIA, NHSL3, NMB, NME5, NOC2L, NOX4, NOX5, NOXO1, NR0B2, NR3C1, NRXN1, NSF, NSG1, NUDC, NUP188, OAZ1, OLFM1, ORC2, ORC3, OSTN, PAFAH1B2, PAICS, PAK1IP1, PAK5, PALD1, PANK4, PCK1, PCNP, PCSK7, PDCD2, PEPD, PGP, PI4K2B, PIGK, PIGR, PIK3CD, PIK3IP1, PLEKHO1, PM20D1, PMS1, PNPLA2, POLR2B, POP4, POR, PPAT, PPIL3, PPM1M, PPP1CB, PPP1CC, PPP1R12A, PPP1R21, PPP1R8, PPP2CA, PPP4R3B, PPP6R3, PRAG1, PRKDC, PSAP, PSMA4, PTK2, PTPA, PUS7, QNG1, QPCT, QTMAN, RAB33B, RAB8A, RAC2, RAC3, RAD18, RAD54B, RBBP4, RBBP7, RBM6, RBMXL1, REPS2, RET, RFC1, RFC4, RFFL, RGL1, RGMA, RHOF, RIOX2, RNASE6, RNF207, RNF26, RNF5, ROS1, RP2, RPL22, RPL36, RPLP1, RPP30, RPS2, RPS27A, RPS3A, RRBP1, SAMD15, SBNO1, SEC62, SERAC1, SERINC1, SETD6, SFRP5, SH3D19, SIDT2, SLC19A1, SLC25A17, SLC25A22, SLC30A6, SLC35F6, SLC38A2, SLC41A1, SLC68A1, SLC6A7, SMC4, SMDT1, SMPDL3B, SOD2, SPARC, SPTLC2, SRRM1, SSTR3, ST3GAL6, STAT4, STAU2, STK17B, STK25, STK4, STX18, SUPV3L1, SUV39H2, SYBU, SYCP3, SYNC, TAAR9, TAGLN, TAPBPL, TAX1BP1, TBC1D23, TBL3, TBP, TBXT, TCIRG1, TEKT2, TFAM, TFRC, TGFBR3, TGIF2, TH, THRAP3, TMED8, TMEM120A, TMEM120B, TMEM123, TMEM129, TMEM39B, TNS1, TOLLIP, TPD52L2, TPM4, TRA2B, TRAF7, TREM2, TRIM41, TRIM59, TRPC3, TSLIG3A, TSN, TSNAX, TSPO, TTLL12, TWF1, TWF2, TXLNB, TXLNG, TXNRD2, UBE2D1, UBE4A, UCKL1, UGP2, URM1, USP2, USP4, UTS2B, VASH2, VCF1, VDAC2, VIT, VMO1, VPS35, VPS45, VPS4B, VSTM5, WDFY1, WDR19, WDR43, WDR76, WDR82, WDR91, WIPI2, XKR8, XRCC6, YARS1, YES1, YIPF5, ZBTB11, ZCCHC4, ZFYVE19, ZFYVE27, ZNF384, ZYX
